Source: Rummagene, which extracts columns of genes from supplementary tables. Genes are given as human symbols even where the study used another organism, and not in the table's order.

Genes (21): BCL2L15, CATSPERB, MUC13, GCNT3, JAG1, CDHR5, SLC44A4, TM9SF1, ERN2, CDHR2, FOXA3, TCN1, MYO1A, C9orf152, ADGRV1, AGR2, GPRC5C, HGD, EPS8L3, LRRC31, HID1
Column: Data_Sheet_1.docx-0-Symbol
Caption: ILMN_1753139, and each 150 samples were allocated as high or low PAUF expression (File **S1**)  Click here for additional data file

Paper: PMC6206228
